Source: Rummagene, which extracts columns of genes from supplementary tables. Genes are given as human symbols even where the study used another organism, and not in the table's order.

Genes (1696): ADAMTS17 ADAMTS19 ADAR ADNP ADNP2 AEBP2 AFF1 AFF3 AFF4 AHCTF1 AHDC1 AHR AIRE AKAP8 AKAP8L AKNA ALX1 ALX3 ALX4 ANAPC2 ANKZF1 APTX AR ARGFX ARID2 ARID3A ARID5B ARNT ARNT2 ARX ASCL1 ASCL2 ASCL3 ASCL4 ASH1L ATF1 ATF2 ATF3 ATF4 ATF5 ATF6 ATF7 ATMIN ATOH1 ATOH7 ATOH8 ATXN7 BACH1 BACH2 BARHL1 BARHL2 BARX1 BARX2 BATF BATF2 BATF3 BAZ2A BAZ2B BBX BCL11A BCL11B BCL6 BCL6B BCLAF1 BDP1 BMAL1 BMAL2 BMP2 BNC1 BNC2 BOLA1 BOLA3 BPNT1 BRD9 BRPF1 BSX CAMTA1 CAMTA2 CARHSP1 CASP8AP2 CASZ1 CBFB CBLL1 CBLL2 CBX2 CCDC71 CD36 CDC5L CDX1 CDX2 CDX4 CEBPA CEBPB CEBPE CEBPG CEBPZ CENPB CENPT CHD1 CHD2 CHD6 CHD7 CHD9 CHRAC1 CIC CIZ1 CLOCK COPS2 COPS3 COPS4 CPSF4 CPSF4L CPXCR1 CREB1 CREB3 CREB3L1 CREB3L2 CREB3L3 CREB3L4 CREB5 CREBL2 CREBZF CREM CRX CSDC2 CSDE1 CTCF CTCFL CUL1 CUL2 CUL3 CUL4A CUL4B CUL5 CUX1 CUX2 CXXC1 DACH1 DACH2 DBP DBX2 DDIT3 DEAF1 DEK DEPDC1 DEPDC1B DEPDC4 DEPDC5 DEPDC7 DHX34 DHX57 DLX1 DLX2 DLX3 DLX4 DLX5 DLX6 DMAP1 DMBX1 DMC1 DMRT1 DMRT2 DMRT3 DMRTA1 DMRTB1 DMRTC2 DMTF1 DNAJC1 DNAJC2 DNAJC21 DOT1L DPF1 DPF2 DPF3 DPRX DR1 DRAP1 DSP DUS3L DUSP12 DUXA DVL1 DVL2 DVL3 DZIP1 DZIP1L E2F1 E2F2 E2F3 E2F4 E2F5 E2F6 E2F7 E2F8 E4F1 EBF1 EBF3 EBF4 EDF1 EEA1 EGR1 EGR2 EGR3 EGR4 EHF EIF3K ELF2 ELF3 ELF4 ELF5 ELK3 ELK4 EMX1 EMX2 EN1 EN2 EOMES EP400 EPAS1 ERF ERG ESR1 ESR2 ESRRA ESRRB ESRRG ESX1 ETS1 ETS2 ETV1 ETV2 ETV3 ETV3L ETV4 ETV5 ETV6 ETV7 EVX1 EVX2 EWSR1 EXOC2 EZH1 EZH2 FAM171B FARSA FARSB FBN1 FBXO41 FERD3L FEV FEZF1 FEZF2 FGD1 FIZ1 FLI1 FMNL2 FOS FOSB FOSL1 FOSL2 FOXA1 FOXA2 FOXA3 FOXB1 FOXC1 FOXC2 FOXD2 FOXD3 FOXD4 FOXD4L1 FOXD4L3 FOXD4L5 FOXD4L6 FOXE1 FOXE3 FOXF1 FOXF2 FOXG1 FOXH1 FOXI1 FOXI2 FOXJ1 FOXJ2 FOXJ3 FOXK1 FOXK2 FOXL1 FOXL2 FOXM1 FOXN1 FOXN2 FOXN3 FOXN4 FOXO1 FOXO3 FOXO4 FOXO6 FOXP1 FOXP2 FOXP3 FOXP4 FOXQ1 FOXR1 FOXR2 FOXS1 GABPA GABPB1 GATA1 GATA2 GATA3 GATA4 GATA5 GATA6 GATAD1 GATAD2A GATAD2B GBX1 GBX2 GCM1 GCM2 GFI1 GFI1B GLI1 GLI2 GLI3 GLIS1 GLIS2 GLIS3 GMEB1 GMEB2 GON4L GPATCH8 GPR155 GRHL1 GRHL2 GRHL3 GRM6 GSC GSC2 GSX2 GTF2E2 GTF2F1 GTF2F2 GTF2H2 GTF2IRD2 GTF2IRD2B GTF3A GZF1 H1-0 H1-1 H1-10 H1-2 H1-3 H1-4 H1-5 H1-6 H1-8 HAND1 HAND2 HBP1 HDX HELT HELZ HES1 HES2 HES3 HES4 HES5 HES6 HES7 HESX1 HEY1 HEY2 HEYL HHEX HIC1 HIC2 HIF1A HIF3A HIVEP1 HIVEP2 HIVEP3 HLF HLX HMBOX1 HMG20A HMG20B HMGA1 HMGA2 HMGB1 HMGB2 HMGB3 HMGB4 HMX1 HNF1A HNF1B HNF4A HNF4G HOMEZ HOPX HOXA1 HOXA10 HOXA11 HOXA13 HOXA2 HOXA3 HOXA4 HOXA5 HOXA6 HOXA7 HOXA9 HOXB1 HOXB13 HOXB2 HOXB3 HOXB4 HOXB5 HOXB6 HOXB7 HOXB8 HOXB9 HOXC10 HOXC11 HOXC12 HOXC13 HOXC4 HOXC5 HOXC6 HOXC8 HOXC9 HOXD1 HOXD10 HOXD11 HOXD12 HOXD13 HOXD3 HOXD4 HOXD8 HOXD9 HP1BP3 HSF2 HSF4 HSF5 ID1 ID2 ID3 ID4 IFI16 IKZF1 IKZF2 IKZF3 IKZF4 IKZF5 INF2 INSM1 INSM2 IRF1 IRF2 IRF3 IRF4 IRF5 IRF6 IRF7 IRF8 IRF9 IRX1 IRX2 IRX3 IRX4 IRX5 IRX6 ISL1 ISL2 ISX JAZF1 JDP2 JRKL JUN JUNB JUND KAT5 KCMF1 KIAA1549 KIN KLF1 KLF10 KLF11 KLF12 KLF13 KLF14 KLF15 KLF16 KLF17 KLF2 KLF3 KLF4 KLF5 KLF6 KLF7 KLF8 KLF9 KNTC1 KRABD5 LARP1 LARP4 LARP6 LARP7 LBX1 LBX2 LCOR LCORL LEF1 LENG9 LEUTX LGR4 LHX1 LHX2 LHX3 LHX4 LHX5 LHX6 LHX8 LHX9 LIN28B LMX1A LMX1B LYL1 MACF1 MAEL MAF MAFA MAFB MAFF MAFG MAFK MATR3 MAX MAZ MBD1 MBD2 MBD3 MBD4 MBNL1 MBNL2 MBNL3 MECP2 MEF2A MEF2B MEF2C MEF2D MEIS1 MEIS2 MEIS3 MEOX1 MEOX2 MESP1 MESP2 MET MGA MGMT MIER1 MIER2 MIER3 MINK1 MITF MIXL1 MKRN1 MKRN2 MKRN3 MKX MLLT1 MLLT3 MLX MLXIP MLXIPL MNT MNX1 MRPL28 MRRF MSC MSGN1 MST1R MSX1 MSX2 MTA1 MTA2 MTA3 MXD1 MXD3 MXD4 MXI1 MYB MYBL1 MYBL2 MYC MYCN MYF5 MYF6 MYNN MYOD1 MYOG MYSM1 MYT1 MYT1L MZF1 NANOG NCOA1 NCOA2 NCOA3 NCOR1 NCOR2 NEUROD1 NEUROD2 NEUROD4 NEUROD6 NEUROG1 NEUROG2 NEUROG3 NFAT5 NFATC1 NFATC2 NFATC3 NFATC4 NFE2 NFE2L1 NFE2L2 NFE2L3 NFIA NFIB NFIC NFIL3 NFIX NFKB1 NFKB2 NFRKB NFX1 NFXL1 NFYA NFYB NFYC NHLH1 NHLH2 NKRF NOBOX NOC3L NOC4L NOTO NPAS1 NPAS2 NPAS3 NPAS4 NR0B1 NR0B2 NR1D1 NR1D2 NR1H2 NR1H3 NR1H4 NR1I2 NR1I3 NR2C1 NR2C2 NR2E1 NR2E3 NR2F1 NR2F2 NR2F6 NR3C1 NR3C2 NR4A1 NR4A2 NR4A3 NR5A1 NR5A2 NR6A1 NRF1 NRK NRL NUFIP1 NUP42 OLIG1 OLIG2 OLIG3 ONECUT1 ONECUT2 OSR2 OTOP3 OTX1 OTX2 OVOL1 OVOL2 PARP12 PATZ1 PAWR PAX1 PAX2 PAX3 PAX4 PAX5 PAX6 PAX8 PAX9 PBRM1 PBX1 PBX2 PBX3 PBX4 PCGF6 PCSK6 PDS5B PDX1 PGR PHB2 PHF20 PHF21A PHOX2A PHOX2B PITX1 PITX2 PITX3 PKHD1 PKHD1L1 PKNOX1 PKNOX2 PLAG1 PLAGL1 PLAGL2 PLEK PLEK2 PLEKHA4 PLXNA1 PLXNA2 PLXNA3 PLXNA4 PLXNB1 PLXNB2 PLXNB3 PLXNC1 PLXND1 PMS1 POGK POGZ POLE3 POLE4 POLR2L POU1F1 POU2F1 POU2F2 POU2F3 POU3F1 POU3F2 POU3F3 POU3F4 POU4F1 POU4F2 POU5F1 POU6F1 POU6F2 PPARA PPARD PPARG PPP1R10 PPP1R13L PPP2R3B PRB3 PRB4 PRDM1 PRDM10 PRDM12 PRDM13 PRDM14 PRDM15 PRDM16 PRDM2 PRDM4 PRDM5 PRDM6 PRDM7 PRDM8 PRDM9 PREB PRMT3 PROP1 PROX1 PROX2 PRR12 PRR3 PRRX1 PRRX2 PSMD11 PSMD12 PTF1A RAD51 RAG1 RAPGEF3 RAPGEF4 RAPGEF5 RARA RARB RARG RAX2 RBAK RBM10 RBM20 RBM22 RBM26 RBM27 RBM5 RBM6 RBPJ RBPJL RC3H1 RC3H2 RCOR1 RCOR2 RCOR3 REL RELA RELB RELL2 REPIN1 RERE REST RFX1 RFX2 RFX3 RFX4 RFX5 RFX6 RFX7 RFXANK RGS11 RGS6 RGS7 RGS9 RHOXF1 RHOXF2 RHOXF2B RIOK2 RLF RNASE2 RNF113A RNF113B RNF114 RNF125 RNF138 RNF166 RORA RORB RORC RPA4 RREB1 RUNX1 RUNX2 RUNX3 RXRA RXRB RXRG SALL1 SALL2 SALL3 SALL4 SATB1 SATB2 SCAPER SCML4 SCRT1 SCRT2 SEBOX SEMA4A SETBP1 SETDB1 SETDB2 SF3A2 SF3A3 SHOX SHOX2 SHPRH SIM1 SIM2 SIX1 SIX2 SIX4 SIX5 SIX6 SKIL SLC22A4 SLC2A4RG SLC30A9 SLC39A10 SLC4A10 SMAD1 SMAD2 SMAD3 SMAD4 SMAD5 SMAD6 SMAD7 SMAD9 SMARCA1 SMARCA5 SMARCC1 SMARCC2 SMARCE1 SNAI1 SNAI2 SNAI3 SNAPC4 SOHLH1 SOHLH2 SORBS2 SOX1 SOX10 SOX11 SOX12 SOX13 SOX14 SOX15 SOX17 SOX18 SOX2 SOX21 SOX3 SOX30 SOX4 SOX5 SOX6 SOX7 SOX8 SOX9 SP1 SP100 SP110 SP140 SP2 SP3 SP4 SP5 SP6 SP7 SP8 SPDEF SPI1 SPIB SPIC SRCAP SREBF1 SREBF2 SRF SRY SSB SSH1 SSH2 SSH3 SSRP1 ST18 STAT1 STAT2 STAT3 STAT4 STAT5A STAT5B STAT6 SUZ12 TAL1 TAL2 TAX1BP1 TBR1 TBX1 TBX10 TBX15 TBX18 TBX19 TBX2 TBX20 TBX21 TBX22 TBX3 TBX4 TBX5 TBX6 TBXT TCEAL8 TCF12 TCF15 TCF19 TCF20 TCF21 TCF23 TCF24 TCF25 TCF3 TCF4 TCF7 TCF7L1 TCF7L2 TCFL5 TEAD1 TEAD2 TEAD3 TEAD4 TEF TERF1 TERF2 TERF2IP TFAM TFAP2A TFAP2B TFAP2C TFAP2D TFAP2E TFAP4 TFCP2 TFCP2L1 TFDP1 TFDP2 TFDP3 TFE3 TFEB TFEC TGIF1 TGIF2 TGIF2LX TGIF2LY THAP1 THAP10 THAP11 THAP2 THAP3 THAP4 THAP5 THAP6 THAP7 THAP8 THAP9 THRA THRB TIGD2 TIGD3 TIGD4 TIGD5 TIGD6 TIGD7 TIPARP TLX1 TLX2 TOE1 TOX TOX2 TOX3 TOX4 TP53 TP63 TP73 TPRX1 TRAFD1 TRERF1 TRIM23 TRIM3 TRIM32 TRIT1 TRMT1 TRPS1 TSC22D1 TSC22D2 TSC22D3 TSC22D4 TSHZ1 TSHZ2 TSHZ3 TUB TUT1 TUT4 TUT7 TWIST1 U2AF1 U2AF1L4 UBE2K UBP1 UBR4 UBTF UNCX UNK UNKL USF1 USF2 USP39 VAX1 VAX2 VDR VENTX VEZF1 VPS72 VSX1 WDHD1 WIZ WNT8B WT1 XBP1 XPA YBX1 YBX2 YEATS2 YEATS4 YOD1 YY1 YY2 ZBED1 ZBED2 ZBED3 ZBED4 ZBP1 ZBTB1 ZBTB10 ZBTB11 ZBTB12 ZBTB16 ZBTB17 ZBTB2 ZBTB20 ZBTB22 ZBTB24 ZBTB25 ZBTB26 ZBTB3 ZBTB32 ZBTB33 ZBTB34 ZBTB35 ZBTB37 ZBTB38 ZBTB39 ZBTB4 ZBTB40 ZBTB41 ZBTB43 ZBTB44 ZBTB45 ZBTB46 ZBTB47 ZBTB48 ZBTB5 ZBTB6 ZBTB7A ZBTB7B ZBTB7C ZBTB9 ZC3H10 ZC3H11A ZC3H13 ZC3H14 ZC3H15 ZC3H18 ZC3H3 ZC3H4 ZC3H6 ZC3H7A ZC3H7B ZC3H8 ZC3HAV1 ZDHHC11 ZDHHC19 ZEB1 ZEB2 ZFAT ZFHX2 ZFHX3 ZFHX4 ZFP1 ZFP14 ZFP2 ZFP28 ZFP3 ZFP30 ZFP36 ZFP36L1 ZFP36L2 ZFP37 ZFP41 ZFP42 ZFP57 ZFP62 ZFP64 ZFP82 ZFP90 ZFP91 ZFP92 ZFPM1 ZFPM2 ZFR ZFR2 ZFX ZFY ZFYVE26 ZGPAT ZHX1 ZHX2 ZHX3 ZIC1 ZIC2 ZIC3 ZIC4 ZIC5 ZIK1 ZIM2 ZIM3 ZKSCAN1 ZKSCAN2 ZKSCAN3 ZKSCAN4 ZKSCAN5 ZMAT1 ZMAT2 ZMAT3 ZMAT4 ZMAT5 ZNF10 ZNF100 ZNF101 ZNF107 ZNF114 ZNF117 ZNF12 ZNF121 ZNF124 ZNF132 ZNF133 ZNF134 ZNF135 ZNF136 ZNF138 ZNF14 ZNF140 ZNF141 ZNF142 ZNF143 ZNF146 ZNF148 ZNF154 ZNF155 ZNF157 ZNF16 ZNF160 ZNF165 ZNF169 ZNF17 ZNF174 ZNF175 ZNF177 ZNF18 ZNF180 ZNF181 ZNF182 ZNF184 ZNF189 ZNF19 ZNF195 ZNF197 ZNF2 ZNF20 ZNF200 ZNF202 ZNF205 ZNF207 ZNF208 ZNF211 ZNF212 ZNF213 ZNF214 ZNF215 ZNF217 ZNF219 ZNF22 ZNF221 ZNF222 ZNF223 ZNF224 ZNF226 ZNF227 ZNF229 ZNF23 ZNF230 ZNF232 ZNF233 ZNF234 ZNF235 ZNF236 ZNF239 ZNF24 ZNF248 ZNF25 ZNF250 ZNF251 ZNF253 ZNF254 ZNF256 ZNF257 ZNF26 ZNF260 ZNF263 ZNF264 ZNF266 ZNF267 ZNF268 ZNF273 ZNF274 ZNF275 ZNF276 ZNF277 ZNF28 ZNF280A ZNF280B ZNF280C ZNF280D ZNF281 ZNF282 ZNF283 ZNF284 ZNF286A ZNF287 ZNF292 ZNF296 ZNF3 ZNF30 ZNF300 ZNF302 ZNF304 ZNF311 ZNF316 ZNF317 ZNF318 ZNF319 ZNF32 ZNF320 ZNF324 ZNF326 ZNF329 ZNF331 ZNF333 ZNF334 ZNF335 ZNF337 ZNF33A ZNF33B ZNF34 ZNF341 ZNF343 ZNF345 ZNF346 ZNF347 ZNF35 ZNF350 ZNF354A ZNF354B ZNF354C ZNF358 ZNF362 ZNF365 ZNF366 ZNF367 ZNF37A ZNF382 ZNF383 ZNF384 ZNF385A ZNF385B ZNF385C ZNF385D ZNF391 ZNF394 ZNF395 ZNF396 ZNF398 ZNF404 ZNF407 ZNF408 ZNF41 ZNF410 ZNF414 ZNF415 ZNF416 ZNF417 ZNF418 ZNF419 ZNF420 ZNF423 ZNF425 ZNF426 ZNF428 ZNF429 ZNF43 ZNF430 ZNF431 ZNF432 ZNF433 ZNF436 ZNF438 ZNF439 ZNF44 ZNF440 ZNF441 ZNF442 ZNF443 ZNF444 ZNF445 ZNF446 ZNF449 ZNF45 ZNF451 ZNF454 ZNF460 ZNF461 ZNF462 ZNF467 ZNF468 ZNF470 ZNF471 ZNF473 ZNF474 ZNF479 ZNF48 ZNF480 ZNF483 ZNF484 ZNF485 ZNF486 ZNF487 ZNF488 ZNF490 ZNF491 ZNF493 ZNF496 ZNF497 ZNF500 ZNF501 ZNF502 ZNF503 ZNF506 ZNF507 ZNF510 ZNF511 ZNF512 ZNF512B ZNF513 ZNF514 ZNF516 ZNF517 ZNF518A ZNF518B ZNF519 ZNF521 ZNF524 ZNF526 ZNF527 ZNF528 ZNF529 ZNF530 ZNF532 ZNF536 ZNF540 ZNF541 ZNF543 ZNF544 ZNF546 ZNF547 ZNF548 ZNF549 ZNF550 ZNF551 ZNF552 ZNF554 ZNF555 ZNF556 ZNF557 ZNF558 ZNF559 ZNF560 ZNF561 ZNF562 ZNF563 ZNF564 ZNF565 ZNF566 ZNF567 ZNF568 ZNF569 ZNF57 ZNF570 ZNF571 ZNF572 ZNF573 ZNF574 ZNF575 ZNF576 ZNF577 ZNF578 ZNF579 ZNF580 ZNF581 ZNF582 ZNF583 ZNF584 ZNF585A ZNF585B ZNF586 ZNF587 ZNF589 ZNF592 ZNF593 ZNF594 ZNF595 ZNF596 ZNF597 ZNF598 ZNF599 ZNF600 ZNF605 ZNF606 ZNF607 ZNF608 ZNF609 ZNF610 ZNF611 ZNF613 ZNF615 ZNF616 ZNF618 ZNF619 ZNF620 ZNF621 ZNF622 ZNF623 ZNF624 ZNF625 ZNF626 ZNF627 ZNF628 ZNF629 ZNF638 ZNF639 ZNF641 ZNF644 ZNF646 ZNF648 ZNF649 ZNF652 ZNF653 ZNF654 ZNF655 ZNF658 ZNF660 ZNF662 ZNF664 ZNF665 ZNF667 ZNF668 ZNF669 ZNF670 ZNF671 ZNF672 ZNF674 ZNF675 ZNF676 ZNF677 ZNF678 ZNF679 ZNF680 ZNF681 ZNF682 ZNF683 ZNF684 ZNF687 ZNF688 ZNF689 ZNF69 ZNF691 ZNF692 ZNF695 ZNF696 ZNF697 ZNF699 ZNF7 ZNF70 ZNF700 ZNF701 ZNF703 ZNF704 ZNF705A ZNF705D ZNF706 ZNF707 ZNF708 ZNF709 ZNF71 ZNF710 ZNF711 ZNF713 ZNF714 ZNF716 ZNF717 ZNF718 ZNF721 ZNF738 ZNF74 ZNF740 ZNF746 ZNF747 ZNF749 ZNF750 ZNF75A ZNF75D ZNF76 ZNF761 ZNF763 ZNF764 ZNF765 ZNF766 ZNF768 ZNF77 ZNF770 ZNF771 ZNF772 ZNF773 ZNF774 ZNF775 ZNF776 ZNF777 ZNF778 ZNF780A ZNF780B ZNF782 ZNF783 ZNF784 ZNF786 ZNF787 ZNF789 ZNF79 ZNF790 ZNF791 ZNF792 ZNF793 ZNF799 ZNF8 ZNF80 ZNF800 ZNF804A ZNF804B ZNF805 ZNF808 ZNF81 ZNF821 ZNF823 ZNF827 ZNF829 ZNF83 ZNF830 ZNF831 ZNF835 ZNF836 ZNF837 ZNF839 ZNF84 ZNF841 ZNF843 ZNF845 ZNF846 ZNF85 ZNF875 ZNF90 ZNF91 ZNF92 ZNF93 ZNF98 ZNF99 ZNFX1 ZRSR2 ZSCAN1 ZSCAN10 ZSCAN12 ZSCAN16 ZSCAN18 ZSCAN2 ZSCAN20 ZSCAN21 ZSCAN22 ZSCAN23 ZSCAN29 ZSCAN4 ZSCAN5A ZSCAN5B ZSCAN5C ZUP1 ZXDA ZXDB ZXDC ZZZ3
Column: jci-134-176161-s070.xlsx-2-Term

Genes (481): A1BG ABHD12B ACTB ACTC1 ACTN1 ACTN4 ACTR3 ADAM10 ADD1 ADD3 ADH1B ADIPOQ AFM AHSG AIFM1 ALAD ALB ALDH1A2 ALDOC ALOX15 ANO1 ANO6 ANPEP ANXA7 ANXA8 AOX1 AP2A1 AP2M1 APCS APOA1 APOA4 APOB APOD ARF3 ARHGDIA ARHGEF2 ARL3 ARL6IP1 ATL3 ATP2B1 ATP2B2 ATP2B4 ATP5F1E ATP5MC1 ATP5MG ATP6V0A1 ATRN AZGP1 BAG2 BAIAP2 BBS7 BCAP31 BCHE BPIFB1 BST1 C1QB C1QC C1R C1S C4BPA C4BPB C9 CA4 CAB39 CACNA2D1 CAD CALB2 CALM3 CALR CAMP CANX CAPG CAPN1 CAPN2 CAPZA2 CAVIN3 CBR1 CD109 CD163 CD200 CD4 CD44 CD53 CD55 CD59 CD63 CDHR3 CEACAM6 CES1 CFD CHCHD3 CHP1 CKAP4 CLDN1 CLDN3 CLEC3B CLIC1 CLIC3 CLIC4 CLIC5 CNDP2 CNP COL1A1 COL3A1 COL4A2 COMP COTL1 COX4I1 CPN2 CPNE3 CRB2 CRIP1 CRIP2 CRKL CRP CSRP1 CST3 CTNNA1 CTNNB1 CTSD CYBA CYBB DBNL DCDC1 DCN DDOST DERA DLST DNMBP DNPH1 DOCK2 DPAGT1 DPP4 DPYSL2 DSTN DYNC1I2 DZIP1 EHD1 EHD4 EIF3B EIF3F EIF3K ENG ENO1 EPB41 EPB41L3 EPS8 EPS8L1 ERBIN ERGIC1 ESD ESYT2 ETFA EZR F8 FAM186B FBN1 FCER1G FCGBP FCGR3A FCN3 FEM1A FGB FGG FHL1 FIS1 FKBP11 FSIP2 FTH1 FTL GALNT2 GANAB GAS1 GC GDI2 GLUL GMPR GNA11 GNA13 GNAI1 GNAI2 GNAI3 GNAQ GNAS GNB2 GNG12 GOLIM4 GP1BB GPC4 GPD2 GPI GPM6A GPR107 GPRC5C GSN GSTM1 GSTM3 GSTP1 GYPC H2AC4 H2AX H2BC13 H3C1 H4C1 HACD3 HAPLN2 HEBP1 HEG1 HLA-C HLA-DPA1 HLA-DPB1 HLA-DRA HLA-DRB1 HLA-DRB3 HLA-DRB5 HLA-E HM13 HNRNPD HNRNPU HPCAL1 HPX HRG HSDL2 HSP90AA1 HSP90B1 HSPA5 HSPA9 HSPD1 ICAM3 IFT172 IFT27 IFT56 IGFALS IQGAP1 ITGA5 ITGAM ITIH1 ITIH2 ITLN1 KCNAB2 KIF3B KLKB1 KNG1 KRAS KRT18 LAMP1 LAP3 LCP1 LDHB LGALS3 LGALS3BP LIPE LITAF LMAN1 LMAN2 LMNB1 LRRN4 LSAMP LYN LYVE1 LYZ MASP1 MBOAT7 MDH1 MEI1 MFAP5 MFGE8 MRGPRF MSLN MSN MUC16 MVP MX1 MYADM MYCBPAP MYDGF MYH11 MYO1B MYO1C MYO1D MYOF N4BP2 NCOA2 NDUFA10 NEGR1 NHERF1 NHERF2 NIBAN2 NIPSNAP3B NOA1 NPM1 NQO1 NSDHL NT5E NUCB1 NUCLEOLIN P4HB PAK6 PARK7 PARP4 PARVB PATJ PCGF5 PDCD10 PDCL PDIA3 PDIA4 PDIA6 PEBP1 PFN2 PGAM1 PGK1 PGK2 PGLS PHB2 PI4KA PLA2G6 PLCB1 PLCD1 PLOD3 PLS3 PODXL PON1 PPA1 PPIA PPIB PPP1CA PRDX5 PRDX6 PRKCB PRKCSH PRKDC PRNP PROCR PROM1 PROS1 PSMA1 PSMA3 PSMA6 PSMA7 PSMB4 PSMB5 PSMB6 PSMD14 PTTG1IP QSOX2 RAB10 RAB13 RAB5B RAB7A RAC1 RAP1A RAP2B RBP4 RDX RECK REEP5 RFTN1 RFX3 RHAG RHCE RHOA RNPEP RP2 RPL10 RPL15 RPL17 RPL19 RPL26 RPL32 RPL34 RPL35 RPL35A RPL4 RPL6 RPS16 RPS3A RPS9 RPSA RRAS RRBP1 RTN3 S100A10 S100A11 S100A4 S100A8 SAA1 SCAMP2 SCARB2 SDHA SEC11A SELENBP1 SELENOP SEPTIN10 SEPTIN2 SEPTIN8 SERINC1 SERP1 SERPINA4 SERPINA6 SERPINA7 SERPINC1 SERPINF2 SETSIP SHBG SHF SIGLEC5 SLC25A1 SLC25A3 SLC25A5 SLC25A6 SLC28A3 SLC29A1 SLC2A1 SLC39A11 SLC39A7 SLC39A8 SLC43A3 SLC44A2 SLC4A2 SLMAP SMPD3 SMPDL3B SOX15 SPCS2 SPN SPTAN1 SSR3 STING1 STK24 STT3A STT3B STX4 STX5 STXBP2 SULT1A3 SYK SYNGR2 TAGLN2 TAP2 TBC1D10A TF TGM1 TGOLN2 TM4SF1 TMBIM6 TMED2 TMED4 TMED5 TMED7 TMEM14C TMT1A TMTC4 TMX1 TSPAN15 TSPAN3 TSPAN4 TSPO TTR TUBB4B TVP23C UBA1 UPK1B UPK3B UQCRB UQCRC1 VAMP8 VARS1 VAT1 VDAC1 VDAC3 VIM VKORC1 VSIG4 VWA5A WDR35 XKR3 YIPF5 YWHAB YWHAE YWHAG
Column: jci-134-176161-s070.xlsx-6_Serous_vs_Ctrl-Protein_Name

Genes (1703): ADAMTS17 ADAMTS19 ADAR ADNP ADNP2 AEBP2 AFF1 AFF3 AFF4 AHCTF1 AHDC1 AHR AIRE AKAP8 AKAP8L AKNA ALX1 ALX3 ALX4 ANAPC2 ANKZF1 APTX AR ARGFX ARID2 ARID3A ARID5B ARNT ARNT2 ARX ASCL1 ASCL2 ASCL3 ASCL4 ASH1L ATF1 ATF2 ATF3 ATF4 ATF5 ATF6 ATF7 ATMIN ATOH1 ATOH7 ATOH8 ATXN7 BACH1 BACH2 BARHL1 BARHL2 BARX1 BARX2 BATF BATF2 BATF3 BAZ2A BAZ2B BBX BCL11A BCL11B BCL6 BCL6B BCLAF1 BDP1 BMAL1 BMAL2 BMP2 BNC1 BNC2 BOLA1 BOLA3 BPNT1 BRD9 BRPF1 BSX CAMTA1 CAMTA2 CARHSP1 CASP8AP2 CASZ1 CBFB CBLL1 CBLL2 CBX2 CCDC71 CD36 CDC5L CDX1 CDX2 CDX4 CEBPA CEBPB CEBPE CEBPG CEBPZ CENPB CENPT CHD1 CHD2 CHD6 CHD7 CHD9 CHRAC1 CIC CIZ1 CLOCK COPS2 COPS3 COPS4 CPSF4 CPSF4L CPXCR1 CREB1 CREB3 CREB3L1 CREB3L2 CREB3L3 CREB3L4 CREB5 CREBL2 CREBZF CREM CRX CSDC2 CSDE1 CTCF CTCFL CUL1 CUL2 CUL3 CUL4A CUL4B CUL5 CUX1 CUX2 CXXC1 DACH1 DACH2 DBP DBX2 DDIT3 DEAF1 DEK DEPDC1 DEPDC1B DEPDC4 DEPDC5 DEPDC7 DHX34 DHX57 DLX1 DLX2 DLX3 DLX4 DLX5 DLX6 DMAP1 DMBX1 DMC1 DMRT1 DMRT2 DMRT3 DMRTA1 DMRTB1 DMRTC2 DMTF1 DNAJC1 DNAJC2 DNAJC21 DOT1L DPF1 DPF2 DPF3 DPRX DR1 DRAP1 DSP DUS3L DUSP12 DUXA DVL1 DVL2 DVL3 DZIP1 DZIP1L E2F1 E2F2 E2F3 E2F4 E2F5 E2F6 E2F7 E2F8 E4F1 EBF1 EBF3 EBF4 EDF1 EEA1 EGR1 EGR2 EGR3 EGR4 EHF EIF3K ELF2 ELF3 ELF4 ELF5 ELK3 ELK4 EMX1 EMX2 EN1 EN2 EOMES EP400 EPAS1 ERF ERG ESR1 ESR2 ESRRA ESRRB ESRRG ESX1 ETS1 ETS2 ETV1 ETV2 ETV3 ETV3L ETV4 ETV5 ETV6 ETV7 EVX1 EVX2 EWSR1 EXOC2 EZH1 EZH2 FAM170A FAM171B FARSA FARSB FBN1 FBXO41 FERD3L FEV FEZF1 FEZF2 FGD1 FIGLA FIZ1 FLI1 FMNL2 FOS FOSB FOSL1 FOSL2 FOXA1 FOXA2 FOXA3 FOXB1 FOXC1 FOXC2 FOXD2 FOXD3 FOXD4 FOXD4L1 FOXD4L3 FOXD4L5 FOXD4L6 FOXE1 FOXE3 FOXF1 FOXF2 FOXG1 FOXH1 FOXI1 FOXI2 FOXJ1 FOXJ2 FOXJ3 FOXK1 FOXK2 FOXL1 FOXL2 FOXM1 FOXN1 FOXN2 FOXN3 FOXN4 FOXO1 FOXO3 FOXO4 FOXO6 FOXP1 FOXP2 FOXP3 FOXP4 FOXQ1 FOXR1 FOXR2 FOXS1 GABPA GABPB1 GATA1 GATA2 GATA3 GATA4 GATA5 GATA6 GATAD1 GATAD2A GATAD2B GBX1 GBX2 GCM1 GCM2 GFI1 GFI1B GLI1 GLI2 GLI3 GLIS1 GLIS2 GLIS3 GMEB1 GMEB2 GON4L GPATCH8 GPR155 GRHL1 GRHL2 GRHL3 GRM6 GSC GSC2 GSX2 GTF2E2 GTF2F1 GTF2F2 GTF2H2 GTF2IRD2 GTF2IRD2B GTF3A GZF1 H1-0 H1-1 H1-10 H1-2 H1-3 H1-4 H1-5 H1-6 H1-8 HAND1 HAND2 HBP1 HDX HELT HELZ HES1 HES2 HES3 HES4 HES5 HES6 HES7 HESX1 HEY1 HEY2 HEYL HHEX HIC1 HIC2 HIF1A HIF3A HIVEP1 HIVEP2 HIVEP3 HLF HLX HMBOX1 HMG20A HMG20B HMGA1 HMGA2 HMGB1 HMGB2 HMGB3 HMGB4 HMX1 HNF1A HNF1B HNF4A HNF4G HOMEZ HOPX HOXA1 HOXA10 HOXA11 HOXA13 HOXA2 HOXA3 HOXA4 HOXA5 HOXA6 HOXA7 HOXA9 HOXB1 HOXB13 HOXB2 HOXB3 HOXB4 HOXB5 HOXB6 HOXB7 HOXB8 HOXB9 HOXC10 HOXC11 HOXC12 HOXC13 HOXC4 HOXC5 HOXC6 HOXC8 HOXC9 HOXD1 HOXD10 HOXD11 HOXD12 HOXD13 HOXD3 HOXD4 HOXD8 HOXD9 HP1BP3 HSF2 HSF4 HSF5 ID1 ID2 ID3 ID4 IFI16 IKZF1 IKZF2 IKZF3 IKZF4 IKZF5 INF2 INSM1 INSM2 IRF1 IRF2 IRF3 IRF4 IRF5 IRF6 IRF7 IRF8 IRF9 IRX1 IRX2 IRX3 IRX4 IRX5 IRX6 ISL1 ISL2 ISX JAZF1 JDP2 JRKL JUN JUNB JUND KAT5 KCMF1 KIAA1549 KIN KLF1 KLF10 KLF11 KLF12 KLF13 KLF14 KLF15 KLF16 KLF17 KLF2 KLF3 KLF4 KLF5 KLF6 KLF7 KLF8 KLF9 KNTC1 KRABD5 LARP1 LARP4 LARP6 LARP7 LBX1 LBX2 LCOR LCORL LEF1 LENG9 LEUTX LGR4 LHX1 LHX2 LHX3 LHX4 LHX5 LHX6 LHX8 LHX9 LIN28B LMX1A LMX1B LYL1 MACF1 MAEL MAF MAFA MAFB MAFF MAFG MAFK MATR3 MAX MAZ MBD1 MBD2 MBD3 MBD4 MBNL1 MBNL2 MBNL3 MECP2 MEF2A MEF2B MEF2C MEF2D MEIS1 MEIS2 MEIS3 MEOX1 MEOX2 MESP1 MESP2 MET MGA MGMT MIER1 MIER2 MIER3 MINK1 MITF MIXL1 MKRN1 MKRN2 MKRN3 MKX MLLT1 MLLT3 MLX MLXIP MLXIPL MNT MNX1 MRPL28 MRRF MSC MSGN1 MST1R MSX1 MSX2 MTA1 MTA2 MTA3 MXD1 MXD3 MXD4 MXI1 MYB MYBL1 MYBL2 MYC MYCN MYF5 MYF6 MYNN MYOD1 MYOG MYSM1 MYT1 MYT1L MZF1 NANOG NCOA1 NCOA2 NCOA3 NCOR1 NCOR2 NEUROD1 NEUROD2 NEUROD4 NEUROD6 NEUROG1 NEUROG2 NEUROG3 NFAT5 NFATC1 NFATC2 NFATC3 NFATC4 NFE2 NFE2L1 NFE2L2 NFE2L3 NFIA NFIB NFIC NFIL3 NFIX NFKB1 NFKB2 NFRKB NFX1 NFXL1 NFYA NFYB NFYC NHLH1 NHLH2 NKRF NOBOX NOC3L NOC4L NOTO NPAS1 NPAS2 NPAS3 NPAS4 NR0B1 NR0B2 NR1D1 NR1D2 NR1H2 NR1H3 NR1H4 NR1I2 NR1I3 NR2C1 NR2C2 NR2E1 NR2E3 NR2F1 NR2F2 NR2F6 NR3C1 NR3C2 NR4A1 NR4A2 NR4A3 NR5A1 NR5A2 NR6A1 NRF1 NRK NRL NUFIP1 NUP42 OLIG1 OLIG2 OLIG3 ONECUT1 ONECUT2 OSR2 OTOP3 OTP OTX1 OTX2 OVOL1 OVOL2 PARP12 PATZ1 PAWR PAX1 PAX2 PAX3 PAX4 PAX5 PAX6 PAX7 PAX8 PAX9 PBRM1 PBX1 PBX2 PBX3 PBX4 PCGF6 PCSK6 PDS5B PDX1 PGR PHB2 PHF20 PHF21A PHOX2A PHOX2B PITX1 PITX2 PITX3 PKHD1 PKHD1L1 PKNOX1 PKNOX2 PLAG1 PLAGL1 PLAGL2 PLEK PLEK2 PLEKHA4 PLXNA1 PLXNA2 PLXNA3 PLXNA4 PLXNB1 PLXNB2 PLXNB3 PLXNC1 PLXND1 PMS1 POGK POGZ POLE3 POLE4 POLR2L POU1F1 POU2F1 POU2F2 POU2F3 POU3F1 POU3F2 POU3F3 POU3F4 POU4F1 POU4F2 POU4F3 POU5F1 POU6F1 POU6F2 PPARA PPARD PPARG PPP1R10 PPP1R13L PPP2R3B PRB3 PRB4 PRDM1 PRDM10 PRDM12 PRDM13 PRDM14 PRDM15 PRDM16 PRDM2 PRDM4 PRDM5 PRDM6 PRDM7 PRDM8 PRDM9 PREB PRMT3 PROP1 PROX1 PROX2 PRR12 PRR3 PRRX1 PRRX2 PSMD11 PSMD12 PTF1A RAD51 RAG1 RAPGEF3 RAPGEF4 RAPGEF5 RARA RARB RARG RAX2 RBAK RBM10 RBM20 RBM22 RBM26 RBM27 RBM5 RBM6 RBPJ RBPJL RC3H1 RC3H2 RCOR1 RCOR2 RCOR3 REL RELA RELB RELL2 REPIN1 RERE REST RFX1 RFX2 RFX3 RFX4 RFX5 RFX6 RFX7 RFXANK RGS11 RGS6 RGS7 RGS9 RHOXF1 RHOXF2 RHOXF2B RIOK2 RLF RNASE2 RNF113A RNF113B RNF114 RNF125 RNF138 RNF166 RORA RORB RORC RPA4 RREB1 RUNX1 RUNX2 RUNX3 RXRA RXRB RXRG SALL1 SALL2 SALL3 SALL4 SATB1 SATB2 SCAPER SCML4 SCRT1 SCRT2 SEBOX SEMA4A SETBP1 SETDB1 SETDB2 SF3A2 SF3A3 SHOX SHOX2 SHPRH SIM1 SIM2 SIX1 SIX2 SIX3 SIX4 SIX5 SIX6 SKIL SLC22A4 SLC2A4RG SLC30A9 SLC39A10 SLC4A10 SMAD1 SMAD2 SMAD3 SMAD4 SMAD5 SMAD6 SMAD7 SMAD9 SMARCA1 SMARCA5 SMARCC1 SMARCC2 SMARCE1 SNAI1 SNAI2 SNAI3 SNAPC4 SOHLH1 SOHLH2 SORBS2 SOX1 SOX10 SOX11 SOX12 SOX13 SOX14 SOX15 SOX17 SOX18 SOX2 SOX21 SOX3 SOX30 SOX4 SOX5 SOX6 SOX7 SOX8 SOX9 SP1 SP100 SP110 SP140 SP2 SP3 SP4 SP5 SP6 SP7 SP8 SPDEF SPI1 SPIB SPIC SRCAP SREBF1 SREBF2 SRF SRY SSB SSH1 SSH2 SSH3 SSRP1 ST18 STAT1 STAT2 STAT3 STAT4 STAT5A STAT5B STAT6 SUZ12 TAL1 TAL2 TAX1BP1 TBR1 TBX1 TBX10 TBX15 TBX18 TBX19 TBX2 TBX20 TBX21 TBX22 TBX3 TBX4 TBX5 TBX6 TBXT TCEAL8 TCF12 TCF15 TCF19 TCF20 TCF21 TCF23 TCF24 TCF25 TCF3 TCF4 TCF7 TCF7L1 TCF7L2 TCFL5 TEAD1 TEAD2 TEAD3 TEAD4 TEF TERF1 TERF2 TERF2IP TFAM TFAP2A TFAP2B TFAP2C TFAP2D TFAP2E TFAP4 TFCP2 TFCP2L1 TFDP1 TFDP2 TFDP3 TFE3 TFEB TFEC TGIF1 TGIF2 TGIF2LX TGIF2LY THAP1 THAP10 THAP11 THAP2 THAP3 THAP4 THAP5 THAP6 THAP7 THAP8 THAP9 THRA THRB TIGD2 TIGD3 TIGD4 TIGD5 TIGD6 TIGD7 TIPARP TLX1 TLX2 TLX3 TOE1 TOX TOX2 TOX3 TOX4 TP53 TP63 TP73 TPRX1 TRAFD1 TRERF1 TRIM23 TRIM3 TRIM32 TRIT1 TRMT1 TRPS1 TSC22D1 TSC22D2 TSC22D3 TSC22D4 TSHZ1 TSHZ2 TSHZ3 TUB TUT1 TUT4 TUT7 TWIST1 U2AF1 U2AF1L4 UBE2K UBP1 UBR4 UBTF UNCX UNK UNKL USF1 USF2 USP39 VAX1 VAX2 VDR VENTX VEZF1 VPS72 VSX1 WDHD1 WIZ WNT8B WT1 XBP1 XPA YBX1 YBX2 YEATS2 YEATS4 YOD1 YY1 YY2 ZBED1 ZBED2 ZBED3 ZBED4 ZBP1 ZBTB1 ZBTB10 ZBTB11 ZBTB12 ZBTB16 ZBTB17 ZBTB2 ZBTB20 ZBTB22 ZBTB24 ZBTB25 ZBTB26 ZBTB3 ZBTB32 ZBTB33 ZBTB34 ZBTB35 ZBTB37 ZBTB38 ZBTB39 ZBTB4 ZBTB40 ZBTB41 ZBTB43 ZBTB44 ZBTB45 ZBTB46 ZBTB47 ZBTB48 ZBTB5 ZBTB6 ZBTB7A ZBTB7B ZBTB7C ZBTB9 ZC3H10 ZC3H11A ZC3H13 ZC3H14 ZC3H15 ZC3H18 ZC3H3 ZC3H4 ZC3H6 ZC3H7A ZC3H7B ZC3H8 ZC3HAV1 ZDHHC11 ZDHHC19 ZEB1 ZEB2 ZFAT ZFHX2 ZFHX3 ZFHX4 ZFP1 ZFP14 ZFP2 ZFP28 ZFP3 ZFP30 ZFP36 ZFP36L1 ZFP36L2 ZFP37 ZFP41 ZFP42 ZFP57 ZFP62 ZFP64 ZFP82 ZFP90 ZFP91 ZFP92 ZFPM1 ZFPM2 ZFR ZFR2 ZFX ZFY ZFYVE26 ZGPAT ZHX1 ZHX2 ZHX3 ZIC1 ZIC2 ZIC3 ZIC4 ZIC5 ZIK1 ZIM2 ZIM3 ZKSCAN1 ZKSCAN2 ZKSCAN3 ZKSCAN4 ZKSCAN5 ZMAT1 ZMAT2 ZMAT3 ZMAT4 ZMAT5 ZNF10 ZNF100 ZNF101 ZNF107 ZNF114 ZNF117 ZNF12 ZNF121 ZNF124 ZNF132 ZNF133 ZNF134 ZNF135 ZNF136 ZNF138 ZNF14 ZNF140 ZNF141 ZNF142 ZNF143 ZNF146 ZNF148 ZNF154 ZNF155 ZNF157 ZNF16 ZNF160 ZNF165 ZNF169 ZNF17 ZNF174 ZNF175 ZNF177 ZNF18 ZNF180 ZNF181 ZNF182 ZNF184 ZNF189 ZNF19 ZNF195 ZNF197 ZNF2 ZNF20 ZNF200 ZNF202 ZNF205 ZNF207 ZNF208 ZNF211 ZNF212 ZNF213 ZNF214 ZNF215 ZNF217 ZNF219 ZNF22 ZNF221 ZNF222 ZNF223 ZNF224 ZNF226 ZNF227 ZNF229 ZNF23 ZNF230 ZNF232 ZNF233 ZNF234 ZNF235 ZNF236 ZNF239 ZNF24 ZNF248 ZNF25 ZNF250 ZNF251 ZNF253 ZNF254 ZNF256 ZNF257 ZNF26 ZNF260 ZNF263 ZNF264 ZNF266 ZNF267 ZNF268 ZNF273 ZNF274 ZNF275 ZNF276 ZNF277 ZNF28 ZNF280A ZNF280B ZNF280C ZNF280D ZNF281 ZNF282 ZNF283 ZNF284 ZNF286A ZNF287 ZNF292 ZNF296 ZNF3 ZNF30 ZNF300 ZNF302 ZNF304 ZNF311 ZNF316 ZNF317 ZNF318 ZNF319 ZNF32 ZNF320 ZNF324 ZNF326 ZNF329 ZNF331 ZNF333 ZNF334 ZNF335 ZNF337 ZNF33A ZNF33B ZNF34 ZNF341 ZNF343 ZNF345 ZNF346 ZNF347 ZNF35 ZNF350 ZNF354A ZNF354B ZNF354C ZNF358 ZNF362 ZNF365 ZNF366 ZNF367 ZNF37A ZNF382 ZNF383 ZNF384 ZNF385A ZNF385B ZNF385C ZNF385D ZNF391 ZNF394 ZNF395 ZNF396 ZNF398 ZNF404 ZNF407 ZNF408 ZNF41 ZNF410 ZNF414 ZNF415 ZNF416 ZNF417 ZNF418 ZNF419 ZNF420 ZNF423 ZNF425 ZNF426 ZNF428 ZNF429 ZNF43 ZNF430 ZNF431 ZNF432 ZNF433 ZNF436 ZNF438 ZNF439 ZNF44 ZNF440 ZNF441 ZNF442 ZNF443 ZNF444 ZNF445 ZNF446 ZNF449 ZNF45 ZNF451 ZNF454 ZNF460 ZNF461 ZNF462 ZNF467 ZNF468 ZNF470 ZNF471 ZNF473 ZNF474 ZNF479 ZNF48 ZNF480 ZNF483 ZNF484 ZNF485 ZNF486 ZNF487 ZNF488 ZNF490 ZNF491 ZNF493 ZNF496 ZNF497 ZNF500 ZNF501 ZNF502 ZNF503 ZNF506 ZNF507 ZNF510 ZNF511 ZNF512 ZNF512B ZNF513 ZNF514 ZNF516 ZNF517 ZNF518A ZNF518B ZNF519 ZNF521 ZNF524 ZNF526 ZNF527 ZNF528 ZNF529 ZNF530 ZNF532 ZNF536 ZNF540 ZNF541 ZNF543 ZNF544 ZNF546 ZNF547 ZNF548 ZNF549 ZNF550 ZNF551 ZNF552 ZNF554 ZNF555 ZNF556 ZNF557 ZNF558 ZNF559 ZNF560 ZNF561 ZNF562 ZNF563 ZNF564 ZNF565 ZNF566 ZNF567 ZNF568 ZNF569 ZNF57 ZNF570 ZNF571 ZNF572 ZNF573 ZNF574 ZNF575 ZNF576 ZNF577 ZNF578 ZNF579 ZNF580 ZNF581 ZNF582 ZNF583 ZNF584 ZNF585A ZNF585B ZNF586 ZNF587 ZNF589 ZNF592 ZNF593 ZNF594 ZNF595 ZNF596 ZNF597 ZNF598 ZNF599 ZNF600 ZNF605 ZNF606 ZNF607 ZNF608 ZNF609 ZNF610 ZNF611 ZNF613 ZNF615 ZNF616 ZNF618 ZNF619 ZNF620 ZNF621 ZNF622 ZNF623 ZNF624 ZNF625 ZNF626 ZNF627 ZNF628 ZNF629 ZNF638 ZNF639 ZNF641 ZNF644 ZNF646 ZNF648 ZNF649 ZNF652 ZNF653 ZNF654 ZNF655 ZNF658 ZNF660 ZNF662 ZNF664 ZNF665 ZNF667 ZNF668 ZNF669 ZNF670 ZNF671 ZNF672 ZNF674 ZNF675 ZNF676 ZNF677 ZNF678 ZNF679 ZNF680 ZNF681 ZNF682 ZNF683 ZNF684 ZNF687 ZNF688 ZNF689 ZNF69 ZNF691 ZNF692 ZNF695 ZNF696 ZNF697 ZNF699 ZNF7 ZNF70 ZNF700 ZNF701 ZNF703 ZNF704 ZNF705A ZNF705D ZNF706 ZNF707 ZNF708 ZNF709 ZNF71 ZNF710 ZNF711 ZNF713 ZNF714 ZNF716 ZNF717 ZNF718 ZNF721 ZNF738 ZNF74 ZNF740 ZNF746 ZNF747 ZNF749 ZNF750 ZNF75A ZNF75D ZNF76 ZNF761 ZNF763 ZNF764 ZNF765 ZNF766 ZNF768 ZNF77 ZNF770 ZNF771 ZNF772 ZNF773 ZNF774 ZNF775 ZNF776 ZNF777 ZNF778 ZNF780A ZNF780B ZNF782 ZNF783 ZNF784 ZNF786 ZNF787 ZNF789 ZNF79 ZNF790 ZNF791 ZNF792 ZNF793 ZNF799 ZNF8 ZNF80 ZNF800 ZNF804A ZNF804B ZNF805 ZNF808 ZNF81 ZNF821 ZNF823 ZNF827 ZNF829 ZNF83 ZNF830 ZNF831 ZNF835 ZNF836 ZNF837 ZNF839 ZNF84 ZNF841 ZNF843 ZNF845 ZNF846 ZNF85 ZNF875 ZNF90 ZNF91 ZNF92 ZNF93 ZNF98 ZNF99 ZNFX1 ZRSR2 ZSCAN1 ZSCAN10 ZSCAN12 ZSCAN16 ZSCAN18 ZSCAN2 ZSCAN20 ZSCAN21 ZSCAN22 ZSCAN23 ZSCAN29 ZSCAN4 ZSCAN5A ZSCAN5B ZSCAN5C ZUP1 ZXDA ZXDB ZXDC ZZZ3
Column: jci-134-176161-s070.xlsx-7-Term

Paper: PMC11093605 (part 2 of 4)
